Gene lists read by software from the paper's tables and supplementary files (Rummagene). Names were converted to human gene symbols, whatever the organism studied; row order is not kept.

Genes (26): CA7, CA14, CA4, MAP2K1, BTK, CA9, CA13, ADORA2B, EPHX2, CA12, MMP2, IMPDH2, PTGS2, HSP90AA1, MCL1, EGFR, ADORA1, PTGS1, TOP1, ADORA2A, DNMT1, SLC5A1, SLC5A2, MME, EDNRA, FGFR1
Column: dddt-14-5235.nxml--Target_Gene
Caption: overlapping 26 predicted targets obtained using these two methods were selected for further studies (**Table 3**)  Putative Targets of CA Identified by TargetNet and SwissTargetADORA1ADORA2ASLC5A1ADORA2BCA12CA14CA9MMP2SLC5A2EGFRTOP1IMPDH2EPHX2PTGS2EDNRAHSP90AA1MCL1DNMT1CA7CA13PTGS1MMEFGFR1BTKMAP2K1CA4

Paper: PMC7705647
